Gene lists read by software from the paper's tables and supplementary files (Rummagene). Names were converted to human gene symbols, whatever the organism studied; row order is not kept.

Genes (222): TAFA1, THRB, NPY, MKI67, DOK6, MAST4, CSMD1, TUBA1B, EEPD1, SSTR2, SMC4, PKP4, TPX2, EOMES, CALM1, HMGN2, PDGFRA, HES5, NEUROD6, PAG1, ASPM, BCAN, CCL2, EIF1B, CDH13, SATB2, FGF14, CDH4, ERBB4, GPC6, ARPP21, KCNC2, UGT8, CNP, LSAMP, RIPOR2, PRDX1, PLS3, TENM4, ZBTB20, RBFOX1, NSG1, NPAS1, H1-2, CNR1, CNTNAP2, TOX3, PTN, RGS6, TMEM158, MCTP1, SLC44A1, SRI, MAF, GRAMD1B, PALMD, LHFPL3, ADARB2, ADGRV1, SLC44A5, DIAPH3, PLXNA4, FAM135B, PPP2R2B, DBI, GLI3, FOS, SLA, DSCAM, PFN2, PCDH7, H1-3, PRKCA, ID4, IQCJ-SCHIP1, KCNQ5, PCSK1N, SYNE2, NUSAP1, BHLHE22, TMEM123, GLIS3, CLDN11, PTTG1, DLX5, ADRA2A, KAZN, GRIK2, METRN, H3C2, NXPH2, CCSER1, NEUROD2, NPAS3, BCAS1, FBXL7, HES6, NXPH1, STMN2, GALNT13, NRG1, DPYD, H4C3, EPHA6, FAT3, PARD3B, CACNA2D3, DAB1, LRIG1, RND3, CST3, ARX, PTPRT, MEF2C, RBP1, BCL11A, EGFR, PTGDS, ZNF536, DLX1, ADGRL3, SORBS2, TOP2A, B2M, SLC1A3, PLCB4, SMOC1, PPP1R17, SIRT2, PCDH9, CSMD3, OLIG1, PENK, LGALS3, GFAP, SDK1, COL11A1, KCNQ3, SAMD4A, NRP1, DCC, NKAIN2, TMTC2, PRC1, ENC1, SORCS3, HCN1, SRM, MDGA2, KCND2, DLX2, ZBTB18, TNS3, TNC, GAD2, VIM, FGF12, UNC5D, DLGAP2, CENPF, DACH1, NRN1, LIMCH1, AQP4, NRXN3, DCLK2, MED12L, PRSS12, CSRP2, MAML2, SPATS2L, RBMS3, NEFM, STK32B, DLG2, APOE, HMGB2, RASGEF1B, LTBP1, HOPX, SHROOM3, H1-1, KCTD16, CTNNA2, H1-5, CNTNAP4, S100A6, UCHL1, PDE4DIP, MBP, SFRP1, ELAVL2, ATRNL1, DOK5, TENM2, CHD7, PDZRN3, CDK6, CLU, SOX6, GPR39, CCBE1, SCGN, ST6GAL2, ZEB1, PLP1, ZNF804A, EPB41L2, GAS1, HES1, CUX2, KCNIP4, UBE2C, NKAIN3, TNR, TTYH1, XKR4, CDK5R1, KIF26B, HS6ST3, SGCD, SLC24A2
Column: 41586_2025_9033_MOESM1_ESM.xlsx-SI_table1-Unnamed_6

Genes (723): TMEM123, KALRN, BICC1, SIPA1L2, APCDD1, TENM1, MPPED1, PTPRK, GATM, DPP10, ROBO1, PCDH15, C1QL1, CREB5, NKX6-2, DPP6, PKP4, KLHDC8A, PTPRN2, SIAH3, CADM2, NAALADL2, GNG4, CEMIP2, OLIG2, PMP2, ID4, RND3, IFITM3, CDH11, SDK1, METRN, GRIK3, CUX2, TMEFF2, BRINP3, NRG3, PRDX6, CDO1, RPS6, ERBB4, KCNIP1, LGALS3, CRACD, NTM, SOX8, MEF2C, FERMT1, RRM2, FAM181B, SLC1A3, CD9, UBE2E3, ZNF704, SOX9, MBOAT2, PSAT1, NPAS3, PALMD, TMSB4X, FIBIN, WLS, IGFBP7, LSAMP, SP8, VCAM1, ZBTB20, TOP2A, SFRP1, WSCD1, NUSAP1, KNL1, SSTR2, GNAQ, PLXNA4, TNR, ARX, ANXA1, RND2, H1-3, AKAP6, RIMS2, B2M, RNF144A, PROX1, CCNB1, INA, RAB33A, SOX5, SORBS2, ROBO2, SEMA6D, FABP5, SPHKAP, PDZRN3, FRMD4B, BCAN, ID1, EGR1, SHROOM3, PTPRZ1, MYT1L, SLC44A1, PSRC1, AUTS2, GAS1, PCDH11X, ADGRL3, BEST3, PTTG1, ADCY2, KIRREL3, GNAO1, FAM13C, DCLK2, PLCB4, PPP1R16B, CTTNBP2, PDE4B, H2AZ1, PNOC, FOS, CENPF, CDH20, SGCZ, PRKCB, DDAH2, TAFA1, EGFR, PRDX1, PRKG1, LRRC4C, CDH2, HCN1, SMC2, SPARCL1, BCAS1, GRAMD1B, ANXA5, GRM7, ATP1B1, MAML2, SUB1, PLCE1, SPATA6, CELF4, TLE5, LHX6, MAF, H3C4, GLIS3, CLSPN, CD44, DAB1, H2AC20, ETV1, PDE4DIP, HES1, MAST4, LRRC1, SEMA3C, PLS3, SLIT2, CHST11, NRXN1, ITPR2, PTPRJ, BCL11B, MCTP1, CDK2AP1, BICD1, AQP4, DST, KCNH8, FAM107A, TSC22D4, GRK3, SPOCK1, MT3, CCBE1, HDAC9, NRCAM, RFX4, AFF3, PDZRN4, ARPP21, SHROOM4, CLMP, ITM2B, PRICKLE1, NDST3, PRC1, CEBPD, AKAP5, PENK, GRIA1, TYMS, KAZN, RPS6KA2, BRIP1, HIPK2, TMEM158, UBE2T, H2AZ2, PON2, H2AC11, NXPH1, GNG5, PPFIA2, EPHB1, JUND, DEK, KITLG, FIGN, CHD7, MARCKS, MYO3A, SERF2, ANP32E, CSMD3, SCGN, SMC4, NR2F2, PPP1R17, IGFBP2, ST18, ZBTB18, SPATS2L, HES5, ARL6IP1, OGFRL1, ANXA2, ANKS1B, ST8SIA5, SLAIN1, GAB1, MOXD1, HS3ST5, H3C8, DLG2, S100A6, FOXP2, CHPT1, H3C2, TENM3, RPLP0, PEG10, ANK2, TTC28, NRXN3, DPY19L1, CNTNAP2, MOB3B, PLPP3, TMSB10, MMP16, SLA, RBFOX1, SLC6A1, SHISA6, PLP1, GRIA4, SDK2, GALNTL6, TM7SF3, CACNA2D3, LRP1B, NUF2, IGSF11, SLC35F1, NHLH1, SCN1A, FAM13A, ASAP1, ZHX3, MACROD2, BIRC5, TCF7L2, RASGEF1B, GNB4, EZR, RPS28, CNTNAP4, NEUROD2, EPCIP, TNS3, IQSEC1, CACNA2D1, CEP128, PTPRG, HOPX, SERINC5, NKAIN3, GALNT13, NMB, TPM2, KCNC2, ZNF536, FTL, ANKUB1, CADPS, ELMO1, HMGB3, PTPN4, SHISA9, NRP2, BMPER, NETO2, CD63, SELENOW, KCNN3, ARL4D, SOCS3, HMGB1, S100A10, MAD2L1, ARNT2, SP9, TPX2, FSTL5, PRICKLE2, RPL41, GRID2, MIS18BP1, GADD45B, DCX, KIF2A, SOD2, CKAP2, LDHB, PLLP, ZFHX4, NPAS1, CSPG5, EPHA6, TUBB4A, SOX2, FAM135B, SCARB2, MAN2A1, SCRN1, NBEA, LARGE1, SST, PDGFA, SMOC1, KCND2, CNTNAP5, SOX10, LIMA1, SHTN1, CDK1, NCAM2, UGT8, SLC35F4, LDLRAD4, RNF19A, ELAPOR1, F3, RGS6, DACH1, H1-5, JUN, SH3D19, DOCK10, THSD7A, H2AX, ATRNL1, WASF1, COL11A1, DOK6, RPS27, OLFM1, CDK17, PFN2, IER2, SOX6, NPY, TAGLN2, PBK, PDGFRA, CKS1B, PLXNA2, H4C3, NRP1, PCDH9, CADM1, ITM2C, CCL2, RIPOR2, CKB, IGFBP5, TAFA2, SLIT1, UST, FGF12, THSD7B, REV3L, H2AC16, MAFB, ATP1B2, ID3, RORA, FBN2, CA12, CCSER1, PTPRD, RGS7, ANOS1, GAD1, NFIA, ITGA6, GLRA2, IL1RAPL2, NKAIN2, PHYHIPL, EPB41L2, CD99, RBP1, ASPM, ALCAM, KAT6B, HLA-B, RBMS3, KCNK2, DLX2, SEMA6A, APOE, SPOCK3, SYNE2, SLC4A4, HMGN3, ELFN1, MAG, CSMD1, SOX4, SRI, HSPB1, SYNPR, CLU, HMGCS1, EXOC4, TUBB3, THRB, RPLP1, STMN2, WWTR1, GPM6B, FBXL7, OLIG1, TSC22D2, KIF15, MAML3, SLC25A5, PTCHD4, MAGI1, GRIK2, NEGR1, EPHA3, CLDN11, HES6, NKAIN4, GPC6, MYO10, DUT, FBLN1, PPP1R14B, SORCS3, MAGI2, SOX1, LRRC7, SLCO1C1, DGKB, RAB3IP, FABP7, NELL2, FRMD5, PAX6, GALNT17, TF, EEF1D, SEMA5A, TSHZ2, NR2F1, ADCY1, GADD45G, PTN, MPZL1, DSCAM, LRIG1, SYNDIG1, TMTC2, PRKD1, EEPD1, HS6ST3, CRH, ZSWIM6, CST3, DLX5, SLC24A3, AFDN, ZFP36L2, NTN1, BRINP2, SETD7, HLA-C, MBP, LRRTM3, ZFP36, SGCD, S100B, LTBP1, SCRG1, EEF1A1, DLGAP2, RNASEH2B, KLF12, GLCCI1, ATAD2, ZBTB16, ATP1A2, KCTD12, CTNNA2, SNX3, STXBP5L, SLC8A1, HELLS, NR3C2, HMGB2, FYN, NCALD, NRN1, COL1A2, BHLHE22, NELL1, CORO1C, GPR39, CDK14, ASCL1, NTRK3, NOVA1, KANK1, ANK3, DLGAP5, FXYD6, LRP8, ZNF365, TSPAN3, QKI, JUNB, CDH13, CKS2, RASGRP1, PCDH7, S100A11, LIMCH1, RPS2, AP1S2, CD81, TMPO, MYRIP, TNIK, GLRA3, TTYH1, XKR4, KIF11, GABRG3, IVNS1ABP, GTSE1, MSRA, TMEM163, H1-10, CNP, CNN3, PCLAF, COL25A1, RUNX1T1, CACNA1C, RASGRF2, PTPRT, STRN, FAT3, CXXC5, SLC44A5, LHFPL3, NNAT, SORL1, DIAPH3, TNC, BRINP1, MT2A, KCNIP4, S100A13, ZNF385D, KCNS3, RPL23A, H1-4, PCLO, PTGDS, PAM, ADGRV1, NEUROD4, MKI67, NALF1, ANO4, KIF26B, RPH3A, DCLK1, GRIN2B, MTSS1, BTG1, NRG1, ATOSA, CDH12, KHDRBS3, CALB2, OPCML, APOD, H1-2, LGALS1, BTG2, CCNB2, ZEB1, TUBA1B, PRKCA, ZFP36L1, PARD3B, NAV3, TOX2, MCUB, RIMS1, RFTN2, PAK5, DPYD, ELAVL4, H1-1, DLL3, DBI, IQCJ-SCHIP1, NEUROD6, ACKR3, ZEB2, C11orf96, FRMD4A, GRIP1, SEMA3A, LRRC8B, MED12L, TENM2, GAD2, GPR17, TUBB4B, EPB41L3, IQGAP2, HECW1, ADAMTS6, NXPH2, DSCAML1, SAMD4A, EMP3, NES, DLX1, ACTG1, MDGA2, GLI3, TENM4, CELF2, FGF14, PRSS12, CENPE, RPL13A, GALNT14, SYT1, PBX3, EOMES, CENPU, POU3F4, HLA-A, PDE1C, ENOX1, CRB1, CNTN5, SEPTIN7, LDLRAD3, UBE2S, DYNLL1, NTN4, CDH4, IGF1, FLRT2, KLF13, MAP3K1, CDK6, CNR1, SNTG1, ENPP6, SLC2A13, SATB2, NAMPT, SH3BGRL3, CEP126, VIM, CCDC88A, UBE2C, FRY, ARHGAP5, GFAP, PEA15, ELAVL2, GULP1, ARL4C, TOX3, LRRC3B, CCND2, SIRT2, HMGN2, COL4A5, ADARB2, GNAI2, P2RY14, LRRTM4, GRM3, H3-3B
Column: 41586_2025_9033_MOESM1_ESM.xlsx-SI_table2-Unnamed_6

Paper: PMC12589122
